Paper: PMC7503769
Gene lists read by software from the paper's tables and supplementary files (Rummagene). Names were converted to human gene symbols, whatever the organism studied; row order is not kept.

Column: v1.xml-Table_2-Gene
Genes (11): USH2A, PRPF31, ABCA4, CEP78, FLVCR1, RHOD, CHM, PDE6B, RP1, BEST1, CNGB3
